Paper: PMC4457694
Gene lists read by software from the paper's tables and supplementary files (Rummagene). Names were converted to human gene symbols, whatever the organism studied; row order is not kept.

Column: v1.xml-Table_1-CYP
Genes (7): CYP1A2, CYP2A6, CYP2C19, CYP2C9, CYP2D6, CYP2E1, CYP3A4

Column: v1.xml-Table_2-Unnamed_0
Genes (8): GSTA1, GSTA2, GSTA4, GSTM1, GSTM2, GSTM3, GSTM4, GSTP1

Column: v1.xml-Table_3-Unnamed_0
Genes (7): ABCC3, ABCC4, ABCC5, ABCG2, SLCO1B1, SLCO1B3, SLCO2B1
